Paper: PMC10808309
Source: Rummagene, which extracts columns of genes from supplementary tables. Genes are given as human symbols even where the study used another organism, and not in the table's order.

Column: DataSheet_1.pdf-1-gene_name
Genes (7): RASL12, NKX3-2, SLITRK6, POU4F1, HMX3, SLC10A2, PDPN

Column: DataSheet_1.pdf-7-HERVs
Genes (6): IL10, TIGIT, ADORA2A, CD274, CD244, CD96

Column: DataSheet_1.pdf-7-Unnamed_2
Genes (9): TIGIT, CD96, LGALS9, CD244, IDO1, CD160, ADORA2A, CD274, TGFBR1

Column: DataSheet_1.pdf-9-Unnamed_2
Genes (15): RAET1E, TNFRSF25, CD86, TNFSF13, IL2RA, TMIGD2, TNFSF4, ICOSLG, TNFRSF17, CD80, TNFSF18, CXCR4, TNFRSF18, CD40LG, PVR
